Paper: PMC12205001
Gene lists read by software from the paper's tables and supplementary files (Rummagene). Names were converted to human gene symbols, whatever the organism studied; row order is not kept.

Column: CTM2-15-e70380-s016.xlsx-Sheet1-Supplemental_Table_S4_PCA_gene
Genes (88): ABTB3, ADAM10, AR, ARHGAP15, ARHGAP32, ATF7IP, BACH2, BEST3, BMPR1B, CACNA2D3, CAMK2D, CAMK4, CCDC102B, CCND1, CDC42BPA, CFTR, CHN2, CSMD1, CSPP1, DENND4A, DOCK10, EFNA5, FAF1, FAM107B, FBXL7, FBXW7, FOCAD, GLCCI1, GRIP1, H1-4, H2AC20, H3-3A, HMGA2, IFNAR2, IKZF2, IRAG2, ITPR2, JAKMIP2, KCNMB2, KCNQ5, KIF21A, KLF12, LEF1, LZTFL1, MAPK8, MATR3, MBD5, MCTP1, MSRB3, PCBP3, PCDH9, PDE3A, PDE4D, PEX5L, PHEX, PHLPP1, PLCL1, PPP3R1, PTPRC, PTPRK, PYHIN1, RAPGEF5, RASGRP1, RFX7, RHBDD1, RLIG1, RORB, RPAP2, RTKN2, SCLT1, SCN7A, SEPTIN11, SH3KBP1, SKAP1, SLC38A1, SYT1, TCF12, TGFBR2, THEMIS, TIAM2, TMEM131L, TOMM6, TOX, TVP23C, UBE2E2, USP47, ZEB1, ZNF215

Column: CTM2-15-e70380-s016.xlsx-Sheet1-Unnamed_1
Genes (100): ANLN, ARHGAP11A, ASPM, ATAD2, ATAD5, AURKA, BRCA2, BRIP1, BUB1, BUB1B, CCNA2, CCNB1, CCNB2, CDC20, CDC25C, CDCA2, CDCA8, CDK1, CDKN3, CENPA, CENPE, CENPF, CENPU, CEP152, CEP55, CIP2A, CKAP2, CKAP2L, CLSPN, DEPDC1, DEPDC1B, DIAPH3, DLGAP5, DTL, E2F7, E2F8, ECT2, ESCO2, EXO1, EZH2, FAM111B, FANCI, FBXO5, GTSE1, H1-1, H1-5, H2AC14, H2AC16, H2AZ1, H3C2, H4C3, HJURP, HMGB2, HMGN2, HMMR, KIF11, KIF14, KIF15, KIF18A, KIF18B, KIF20A, KIF20B, KIF23, KIF2C, KIF4A, KNL1, KPNA2, MELK, MKI67, NCAPG, NCAPG2, NDC80, NEIL3, NEK2, NUF2, NUSAP1, PBK, PCLAF, PCNA, PLK1, PLK4, POLQ, PRC1, PRR11, PTTG1, RAD51AP1, RRM2, SGO1, SGO2, SMC2, SMC4, SPC25, SPDL1, STIL, TICRR, TOP2A, TPX2, TTK, TUBA1B, UBE2C

Column: CTM2-15-e70380-s016.xlsx-Sheet1-Unnamed_2
Genes (68): ADAMTS17, ARL6IP1, ATP5F1B, ATP5F1E, ATP5MC2, ATP5MC3, ATP5ME, ATP5MF, ATP5MG, ATP5MJ, ATP5MK, ATP5PF, BEX3, CA2, CTSW, DNAJB1, EFEMP1, EGR1, ELOB, FOS, FXYD2, FYB1, H1-0, H1-10, H1-2, H1-3, H1-4, H1-5, H2AC11, H2AZ1, H3-3B, H3C2, H4C3, HBA1, HBA2, HBB, HBD, HMGB2, HMGN2, HSPA1A, ID1, ID3, IFITM1, IFNAR2, JCHAIN, JPT1, KRT1, MT1E, NOP53, NR4A1, NUSAP1, PCLAF, PDLIM1, PRC1, PRR11, PRSS57, RACK1, RIMS2, RUNX2, S100A8, S100A9, SELENOW, SOCS2, TEX14, TFDP2, TMEM131L, TTN, VPREB1

Column: CTM2-15-e70380-s008.xlsx-Sheet1-Supplemental_Table_S5_T-LBL_vs_T-ALL_SNP
Genes (23): BCL11B, BPTF, BRCA2, CBL, ERBB2, FBXW7, IL7R, INF2, JAK3, KIF16B, KMT2A, LNPK, MED12, NOTCH1, NRAS, PIK3C2A, PIK3R1, PTEN, RPL10, RUNX1, SPTBN2, WNK1, WT1

Column: CTM2-15-e70380-s014.xlsx-Sheet1-Supplemental_Table_S7_T_cell_differentiation_stage_classifier_parameters
Genes (791): ABCA1, ABI3, ABLIM1, ACSBG1, ACTN1, ACY3, ADA, ADAM28, ADGRE2, ADGRG1, AEBP1, AFF3, AHSP, AK6, AKAP12, ALAS2, ALDH1A1, ALDH2, ALDH7A1, ALOX5AP, ANKRD28, ANKRD44, ANP32E, ANXA1, ANXA2R, ANXA6, AOAH, APBA2, APBB1, APOBEC3C, AQP3, ARAP2, AREG, ARHGEF10, ARHGEF7, ARID5B, ARL2, ARMH1, ARPP21, ASF1B, ASPM, ATAD2, ATM, ATP5MC1, ATP6V0A1, ATP6V0E2, ATP8B4, AURKA, AURKB, AVP, AZU1, BAALC, BACH2, BAHCC1, BATF, BAZ2A, BCL11B, BCL2L1, BCL6, BIN1, BIRC3, BIRC5, BIVM, BLNK, BMAL1, BTG2, BTK, C1QBP, C1QTNF4, C21orf58, CA1, CABIN1, CALHM6, CALN1, CAMK1D, CAPG, CARD16, CASP1, CBFA2T3, CCDC107, CCDC50, CCNA2, CCNB1, CCNB2, CCND2, CCNF, CCR4, CCR7, CCR9, CD1A, CD1B, CD1C, CD1D, CD1E, CD22, CD24, CD247, CD248, CD27, CD28, CD302, CD34, CD38, CD4, CD40LG, CD44, CD52, CD55, CD69, CD74, CD79A, CD79B, CD83, CD84, CD8A, CD8B, CD99, CDC20, CDC42EP3, CDC45, CDC6, CDCA2, CDCA3, CDCA5, CDCA7, CDCA8, CDK1, CDK4, CDK5RAP3, CDK6, CDKN3, CDT1, CENPA, CENPE, CENPF, CENPH, CENPM, CENPN, CENPU, CENPW, CEP128, CEP70, CFD, CHAF1A, CHD1, CHEK1, CHI3L2, CHN2, CHRNA3, CHST12, CIB2, CISH, CKAP2L, CKS1B, CLDN5, CLEC11A, CLEC2D, CLIC3, CLIP3, CLSPN, CMIP, CMTM8, CNN2, COMT, CORO1B, COTL1, CPA3, CPA5, CPLX1, CPNE7, CR2, CREM, CRHBP, CRIP1, CRLF3, CRTAM, CRYGD, CSAD, CSF3R, CST3, CTHRC1, CTLA4, CTSC, CTSG, CTSL, CTSW, CXCL8, CYGB, CYP2U1, CYTH4, CYTIP, CYTL1, DAD1, DAPK1, DBN1, DCTPP1, DENND10, DENND2D, DEPDC1B, DHFR, DHRS4, DIAPH3, DIP2A, DLGAP5, DNMBP, DNTT, DOK2, DTYMK, DUSP4, DUSP6, DUT, DYNC2I2, DYRK2, DZIP3, E2F8, EBF1, EBNA1BP2, EBPL, ECT2, EDEM1, EEPD1, EFNA1, EGFL7, EIF4EBP1, ELANE, ELOVL4, EMP3, ENO1, EPHB6, EPHX2, EPSTI1, EREG, ERG, ERN1, ESCO2, ETV5, EVI2A, EVI2B, EZH2, FABP5, FADS1, FAM107B, FAM111B, FAM89B, FANCI, FBLN2, FBLN5, FBLN7, FBXL12, FBXO5, FCER1G, FCGRT, FEN1, FGFBP2, FGFR1, FKBP11, FLOT1, FLT3, FLT3LG, FOS, FOXP3, FRMD4A, FSCN1, FXYD2, FXYD5, GALNT2, GALNT7, GAPDH, GAS7, GATA2, GATA3, GBP1, GBP2, GBP5, GCAT, GCHFR, GCNT4, GCSAM, GEM, GGH, GIMAP1, GIMAP4, GIMAP7, GINS2, GJB6, GLCCI1, GLIPR1, GOLIM4, GPR155, GPR171, GPR18, GPR183, GPR65, GSPT2, GSTO1, GSTP1, GTSE1, GUCY1A1, GYPA, GZMM, H1-0, H1-5, H2AX, H2AZ1, H3C2, H4C3, HAGHL, HBA1, HBA2, HBB, HBD, HBG2, HBM, HCST, HDAC5, HDAC7, HELLS, HES1, HES4, HHEX, HIPK2, HIVEP2, HIVEP3, HJURP, HLA-A, HLA-B, HLA-C, HLA-DPA1, HLA-DPB1, HLA-DQB1, HLA-DRA, HLA-DRB1, HLA-DRB5, HLA-E, HLA-F, HMGB2, HMGB3, HMGN2, HMMR, HOXA10, HOXA7, HPGD, HPGDS, HRK, HSH2D, HSPB1, HSPH1, ICOS, ID1, ID3, IDNK, IFI44L, IFI6, IFITM1, IFITM2, IFITM3, IGFBP6, IGFBP7, IGFLR1, IGLL1, IKZF1, IL10RA, IL16, IL1B, IL21R, IL27RA, IL2RB, IL32, IL6ST, IL7R, IMPDH2, IQGAP2, IRAG2, IRF2BP2, IRF4, IRF7, ISYNA1, ITGA4, ITM2A, ITPKB, JAM3, JAML, JARID2, JCHAIN, JUNB, JUP, KCNK17, KDM4B, KIF11, KIF14, KIF15, KIF20A, KIF20B, KIF22, KIF23, KIF2C, KIF4A, KIFC1, KLF13, KLF2, KLF4, KLRB1, KNL1, KRT1, LAIR2, LAPTM5, LAT, LAT2, LCN6, LCP2, LDLRAD4, LDLRAP1, LEF1, LEPROTL1, LGALS1, LGALS9, LIMA1, LIMS2, LMNB1, LMO2, LMO7, LPAR6, LRRC26, LRRC28, LRRN3, LSM4, LSP1, LST1, LTA, LTB, LY6E, LY9, LYAR, LYL1, LYN, LYPD3, LYST, LYZ, LZTFL1, MACROH2A1, MAD1L1, MAD2L1, MAL, MAP1A, MAP7, MAPKAPK3, MAST4, MATK, MBP, MCM2, MCM3, MCM5, MCM7, MDK, MDM4, MEF2C, MELK, MEST, MFAP4, MFHAS1, MGST1, MGST2, MICAL1, MIDN, MKI67, MKNK1, MLLT11, MLLT6, MME, MND1, MPO, MPST, MRPL12, MS4A3, MSI2, MSL3, MT2A, MTA3, MVB12B, MXD1, MXD3, MYADM, MYBL2, MYC, MYO1G, MYO7B, MYOM2, MZB1, NAB2, NACA2, NAT14, NBEAL1, NCAPG, NCAPG2, NCAPH, NCF4, NCOR2, NDC80, NDFIP1, NDFIP2, NDST3, NEDD9, NEGR1, NEIL1, NEIL3, NELL2, NFATC3, NFE2, NFKB2, NFKBIA, NFKBIZ, NICOL1, NINL, NLGN4X, NLRC5, NME1, NME4, NMT2, NOL11, NOTCH1, NPDC1, NPM3, NPPC, NPR3, NR4A1, NR4A2, NRROS, NSG1, NTPCR, NUDT8, NUF2, NUSAP1, OAS1, ODC1, OLFM2, ORC6, OSBPL8, OTULINL, OXNAD1, P2RX5, PAFAH2, PAICS, PARP1, PASK, PAX5, PBK, PCLAF, PCNA, PCSK5, PDCD1, PDE3B, PDE4B, PECAM1, PFKFB2, PGGHG, PHACTR1, PHF19, PHGDH, PHLDA1, PIGZ, PIK3AP1, PIK3IP1, PIM2, PITPNC1, PITPNM2, PKMYT1, PLA2G2C, PLAC8, PLEKHA5, PLEKHF1, PLEKHG1, PLIN3, PLK1, PLPP1, PLXDC1, POLD2, PON1, POR, PPM1M, PPP1R18, PPP2R5C, PRAM1, PRC1, PRF1, PRKCH, PRMT2, PROM1, PRPS2, PRSS2, PRSS57, PRTN3, PTCRA, PTGER4, PTP4A1, PTPN6, PTPN7, PTPRC, PTPRE, PTTG1, PXMP2, PXYLP1, PYM1, QPRT, RAB13, RAB27A, RAB32, RAB37, RACGAP1, RAD51AP1, RAD54L, RAG1, RAG2, RAN, RANBP1, RAP1GAP2, RARRES2, RASGEF1B, RASGRP1, RASGRP2, RASSF6, RCAN3, RCBTB2, REPIN1, RFLNB, RGL4, RGPD3, RGS1, RHBDD1, RHOC, RIPOR2, RMI2, RNASE2, RNASEH2A, RNASET2, RNF125, RNF130, RORA, RORB, RORC, RRM1, RRM2, RSAD2, RTKN2, RUFY3, RUNX2, RUNX3, S100A12, S100A4, S100A6, S100A8, S100A9, S1PR1, SAMD3, SAMHD1, SAMSN1, SARAF, SAT2, SATB1, SCGB3A1, SCML1, SCML4, SCN3A, SEC31B, SELL, SEMA4D, SEMA7A, SEPTIN11, SERGEF, SERPINB1, SERPINB6, SERPINF1, SGO1, SGO2, SH2D1A, SH3TC1, SIRAL2, SIRPG, SIT1, SKAP1, SLA, SLAMF1, SLC16A7, SLC25A29, SLC25A33, SLC2A3, SLC35E3, SLC43A2, SLC44A1, SLC4A1, SLFN5, SMC2, SMC4, SMCO4, SMIM24, SMIM3, SMPD1, SMPD3, SNCA, SNX9, SOCS2, SORD, SPATS2L, SPC25, SPI1, SPINK2, SPINT2, SPNS3, SPON2, SRM, ST3GAL1, ST6GAL1, STAT1, STAT5B, STK11IP, STK17A, STK32B, STXBP2, SVIP, SYNE1, SYTL2, SYTL3, TAPBPL, TBC1D19, TBC1D4, TBCD, TC2N, TCF12, TCL1A, TEDC2, TEX30, TGFBR2, THEM4, TIGIT, TIMP1, TK1, TMC8, TMEM131L, TMEM154, TMEM204, TNFRSF18, TNFRSF1B, TNFRSF25, TNFRSF4, TNFSF10, TOMM40, TOP2A, TOX, TOX2, TP53INP1, TPM4, TPST2, TPX2, TRABD2A, TROAP, TSEN54, TSPAN14, TUBA1B, TUBA4A, TUBB, TUBB4B, TXK, TYMP, TYMS, TYROBP, UBE2C, UBE2T, UCK2, UGP2, UGT3A2, UHRF1, UNG, VAMP8, VAT1, VIM, VIPR2, VOPP1, VPREB1, VPREB3, VSIR, XAF1, XBP1, YBX1, YBX3, ZBTB20, ZEB2, ZFP36L1, ZNF331, ZNF90, ZNRF1, ZWINT, ZYX

Column: CTM2-15-e70380-s001.xlsx-Sheet1-Supplemental_Table_S9_top_scoring_genes_of_MPs
Genes (50): ASPM, AURKB, BIRC5, CCNA2, CCNB1, CCNB2, CDC20, CDCA2, CDCA3, CDCA8, CDK1, CDKN3, CENPA, CENPE, CENPF, CEP55, CKAP2L, CKS1B, CKS2, DEPDC1, DLGAP5, GTSE1, HJURP, HMGB1, HMGB2, HMGN2, HMMR, KIF11, KIF20A, KIF23, KIF2C, KIF4A, KIFC1, KPNA2, MKI67, NEK2, NUCKS1, NUF2, NUSAP1, PLK1, PSRC1, PTTG1, TOP2A, TPX2, TROAP, TUBA1B, TUBA1C, TUBB, TUBB4B, UBE2C

Column: CTM2-15-e70380-s001.xlsx-Sheet1-Unnamed_1
Genes (46): APOBEC3D, APTX, ATR, CD27, CDH2, CHI3L2, CLCA1, CREB1, DNAJC9, DNMT1, EIF1, ETS1, FADS2, FKBP2, FXYD2, GALNT6, GINS2, GPR174, HELLS, ICAM2, IL27RA, KLF2, LIG4, MYBL2, NINJ2, NSMCE1, PMP2, RABL3, RB1, RBBP4, RECQL, REG4, S1PR1, SELENOW, SLAMF6, SMAD2, SMARCAD1, SOX4, TMSB4X, TOP6BL, TPST2, TSC22D3, TYMS, UHRF1, USP44, XRCC5

Column: CTM2-15-e70380-s001.xlsx-Sheet1-Unnamed_2
Genes (50): ACTB, ACTG1, APEX1, ARHGDIB, ATP5MC2, BTF3, C1QBP, CD99, CHCHD2, COX5A, COX7C, EEF1A1, EEF1B2, EEF2, ENO1, GAPDH, GSTP1, HINT1, HNRNPA1, HSP90AB1, HSPD1, IMPDH2, LDHB, LSM7, MIF, NACA, NHP2, NME2, NPM1, PEBP1, PPA1, PPIA, PRDX1, PSME1, PTMA, RACK1, RAN, RBM3, SERF2, SLC25A5, SLC25A6, SNRPD2, SNRPE, SNRPF, TKT, TMSB4X, TXN, UBA52, UQCRH, YBX1

Column: CTM2-15-e70380-s001.xlsx-Sheet1-Unnamed_3
Genes (48): ACTG1, ADA, AQP3, ARHGDIB, BTF3, CD1A, CD1B, CD1E, CD2, CD3D, CD3E, CD3G, CD8A, COX4I1, COX7C, DNTT, EEF1A1, EEF1D, EEF2, EIF1, EIF3E, EIF3F, EIF3K, FAU, FYB1, GUK1, LCK, MAL, NACA, PABPC1, PFDN5, PRMT7, PSAP, PTCRA, RAC2, RACK1, RAG1, RAG2, RGS10, SH3TC1, SLC25A6, SMPD3, TCF7, TFDP2, TMSB4X, TPT1, UBA52, UQCRB

Column: CTM2-15-e70380-s001.xlsx-Sheet1-Unnamed_4
Genes (45): ANKRD17, ANKRD36, ANKRD36C, ARID1B, ARID2, ARID4B, ASH1L, BIRC6, CCNL1, CDK6, CHD1, DDX17, FUS, HERC1, HNRNPH1, IKZF2, ITPR2, JMJD1C, KANSL1, KMT2C, MACF1, MBNL1, MDM4, MED13L, MSI2, NKTR, OGT, PAN3, PCM1, RBM39, RICTOR, RUNX1, SCAI, SERINC5, SMCHD1, SMG1, SPTBN1, SSBP2, TCF12, TNRC6B, UBR5, UTRN, VPS13B, ZBTB20, ZNF292

Column: CTM2-15-e70380-s001.xlsx-Sheet1-Unnamed_5
Genes (50): ATF3, BRD2, BTG1, BTG2, CD69, CDKN1A, CITED2, CSRNP1, DDIT4, DNAJB1, DUSP1, DUSP2, DUSP6, EGR1, EIF1, FOS, FOSB, FTH1, GADD45B, H3-3B, HEXIM1, IER2, IER3, IER5, JUN, JUNB, JUND, KLF6, MCL1, MYADM, NFKBIA, NFKBIZ, NR4A1, PNRC1, PPP1R15A, RGCC, SAT1, SERTAD1, SLC2A3, SOX4, SPRY1, SRSF7, TNFAIP3, TSC22D3, TSPYL2, TUBA1A, UBC, YPEL5, ZFP36, ZFP36L1

Column: CTM2-15-e70380-s001.xlsx-Sheet1-Unnamed_6
Genes (45): B2M, CCL3, CCL4, CCL5, CD160, CD52, CD74, COTL1, CST7, CTSW, CYTIP, FCER1G, FCGR3A, GBP5, GIMAP4, GNLY, GZMA, GZMB, GZMH, GZMK, HOPX, IFITM2, IGFBP7, IL10RA, IL2RB, IL32, JUNB, KLRB1, KLRD1, MATK, MYO1F, NFKBIA, NKG7, NR4A2, PLEK, PRF1, PTGDR, RGS1, S100A4, S100A6, SRGN, SYTL3, TIGIT, TYROBP, ZFP36

Column: CTM2-15-e70380-s001.xlsx-Sheet1-Unnamed_7
Genes (49): B2M, BIN2, CALM1, CAPG, CD37, CD3D, CD3E, CD44, CD52, CD53, CD7, CDKN2D, CNN2, CORO1A, EMP3, FCGRT, FLNA, FXYD5, GMFG, GPSM3, HCST, IFITM1, IFITM2, IL32, ITM2B, KLF2, LAPTM5, LIMD2, LTB, MYL12A, MYO1G, MYOM2, PI16, PNRC1, RAC2, RASGRP2, RCBTB2, S100A4, S1PR1, SARAF, SELL, SH3BGRL3, SH3BP5, TAGLN2, TMSB10, TMSB4X, UCP2, VIM, YWHAZ

Column: CTM2-15-e70380-s010.xlsx-Sheet1-Supplemental_Table_S10_genes_of_MPs_and_PPI_of_MP2
Genes (21): APTX, ATR, CD27, CDH2, CLCA1, CREB1, DNMT1, ETS1, GINS2, GPR174, HELLS, KLF2, LIG4, MYBL2, RB1, RBBP4, RECQL, SMAD2, SMARCAD1, TMSB4X, TYMS

Column: CTM2-15-e70380-s010.xlsx-Sheet1-Unnamed_1
Genes (20): CREB1, DNMT1, ETS1, HELLS, KLF2, LIG4, MYBL2, RB1, RBBP4, RECQL, REG4, S1PR1, SLAMF6, SMAD2, SMARCAD1, SOX4, TSC22D3, TYMS, UHRF1, XRCC5

Column: CTM2-15-e70380-s005.xlsx-Sheet1-Unnamed_2
Genes (14): CPD, CRYBG3, FOXO1, FOXP1, HDAC7, HECA, KLF6, PALLD, PIK3R1, PLEK, RB1, RRAS2, TIAM1, TOX
